Paper: PMC11513963 (part 6 of 6)
Gene lists read by software from the paper's tables and supplementary files (Rummagene). Names were converted to human gene symbols, whatever the organism studied; row order is not kept.

Column: pnas.2410830121.sd10.xlsx-PODO-gene
Genes (458): SPDEF RFX5 EGR3 TFEB IRF3 MEOX1 SREBF1 MAZ IRF9 NR5A1 ATOH7 GATA6 ZNF708 ZKSCAN5 GFI1 MYBL1 DLX6 SOX14 DUX4 USF2 EMX1 HOXA10 ZNF148 RUNX3 SOX15 POU3F2 HOXB3 E2F2 KLF13 ZBTB32 BATF ZNF93 SP1 ELK4 TCF3 ZSCAN31 PITX3 HOXB13 NEUROD1 NFIC ZIC4 TBX2 HES6 RARB HSF2 HOXC4 TBX20 NKX2-8 ZBTB7A CTCF TGIF2LY HIF1A STAT3 ETV2 POU5F1 TBX5 GATA1 FOXD3 SP5 ZNF382 ZEB1 ZNF384 ZNF75D ETV6 GABPA KLF9 DMRTA1 ZNF354A ERF ETV7 E2F6 LHX6 FOXO6 TCF7L2 HOXA7 LBX1 PAX4 HNF4G RARG JDP2 SOX8 ZNF701 MEIS2 FOXF2 GLIS1 SOX12 HOXC9 MAFF FOXC1 GATA4 PHOX2B ZNF189 KLF17 GRHL1 OVOL1 SNAI3 HOXA2 OLIG2 MYC TGIF2LX FOXK1 TCF12 TFAP2E ZNF24 ZNF652 HOXD10 HOXD3 MITF NKX2-5 CREB3L4 BHLHE41 ZNF354C HOXD4 HMBOX1 MNX1 KLF7 EVX2 ZNF418 SPIC FOXK2 KLF6 CREM NFIA HOXB7 CEBPD SOX10 NR2C1 CEBPA NR6A1 MAFK MTF1 PROP1 LHX9 ELF2 KLF14 FLI1 RXRG SP9 HOXB8 VENTX NOTO HOXD12 VSX2 NFIX NFYA KLF11 SPIB NR4A1 OTX2 PAX1 ATF3 HLF RAX2 GLIS2 FOXL1 ZNF263 KLF12 RARA OTX1 TFE3 NKX2-3 SOX2 FOXO4 ESR1 ZNF320 PAX2 THRB NFIB SHOX HOXD8 MYOG CEBPG ZNF343 PRDM1 GMEB2 IKZF1 DLX1 EGR2 ZNF530 NR1I3 POU4F1 FOXI1 RREB1 POU4F2 SP8 BHLHE23 SCRT2 ZNF274 SRY DMRT3 RFX3 KLF2 TFAP2B ZNF257 TBX19 MSC JUN TWIST1 TCF21 ZNF610 KLF16 POU5F1B CDX1 IRF7 TBX4 ELK3 ZNF682 NKX2-2 CEBPB FOXD1 MAF FOXP2 TGIF2 PRRX2 EBF1 ESX1 FOXA3 THRA ELF1 TCFL5 TLX2 CUX2 RHOXF1 ASCL1 TEAD2 ZNF707 CUX1 ETV5 POU2F3 POU3F3 FOXC2 ZNF135 MIXL1 GLI3 CREB1 ZNF331 SNAI1 ZSCAN4 MEF2B ZNF140 ELK1 ZNF816 TCF7L1 PBX2 NR3C2 TFEC JUND CREB3 NHLH1 ETS1 ATF4 RFX1 ARGFX HIC2 CEBPE LBX2 NFIL3 NR1I2 MSANTD3 ZNF528 PAX5 FERD3L ZFP57 FOXB1 RFX2 MYF5 OLIG3 PPARD EN1 FOSL2 HNF1B GSX2 ONECUT3 JUNB MYB UNCX ONECUT1 ATF2 SOX4 PATZ1 ESR2 TP53 ZBED1 LHX5 RELA FOXP1 ZBED2 USF1 NRL LIN54 ZNF675 ELF3 RFX4 NR2C2 NFATC3 TBX18 SP2 SP4 RFX7 GCM1 ISX ZNF282 NR4A2 FEV PPARG KLF3 ZNF692 FOSL1 VSX1 SNAI2 ZIC5 PRDM9 HOXA4 KLF5 PLAG1 MEIS3 MGA MLX ZNF211 BACH2 TBX1 RBPJ NEUROG2 MEF2C TBX15 E2F8 PAX3 HSF1 DBP KLF15 IRF4 ZNF416 PAX9 ZNF460 GSX1 TFAP4 MZF1 ZNF16 DMRTA2 TRPS1 ZNF574 IRF8 ETV4 OVOL2 MAFA ZNF85 BHLHA15 NFYB ETV3 ATF7 HNF4A EMX2 ZNF454 KLF4 ZNF76 ARNT2 SRF ZNF214 NR2F6 ZNF449 MAX BATF3 STAT1 PROX1 GATA2 ETS2 MYOD1 POU2F1 FOS TEAD3 ETV1 MLXIPL SREBF2 TGIF1 ALX3 BHLHE22 ZBTB6 ELF4 SMAD2 FOXH1 CTCFL HOXB4 BHLHE40 HES2 ZBTB14 IRF5 EGR1 TCF4 GLIS3 ZNF582 KLF1 FOXD2 HOXD9 OSR2 HINFP EBF3 ZBTB26 E2F7 ZNF417 TFAP2A FOXA2 HOXC8 ZNF669 BSX MYF6 ZNF143 ZBTB12 NKX6-3 TBX21 BACH1 BARX2 NR1D2 PITX1 HOXB6 EHF RUNX2 XBP1 IRF2 SP3 PHOX2A SOX21 NR2F1 HOXA6 PRRX1 NKX2-4 BARX1 HEY1 FOXP3 KLF10 ZKSCAN1 BNC2 MEIS1 ZFP42 ZNF136 TFAP2C TEAD1 ZFP14 THAP1 MEF2A POU3F1 RXRB NFATC4 MYBL2 SOX9 ZKSCAN3 GRHL2 ESRRB NFYC ZNF684 GATA5 SOHLH2 HSF4 TEAD4 SOX13 ZNF324 ZIM3 HOXB5 HOXC13

Column: pnas.2410830121.sd10.xlsx-ENDO-gene
Genes (209): TEAD4 HES6 ZNF76 PHOX2B MLX PAX1 JUND HEY2 HOXA2 MLXIPL KLF3 KLF7 TFEC JUN MITF IRF5 MEOX1 HES2 NR2C1 NFIC NFYA MEF2D EBF3 NFKB2 FOXI1 MYF5 TBX5 TFE3 LHX5 ARNT2 PAX3 SHOX PAX9 BATF GBX1 PAX5 FOXK1 ESX1 PROP1 ETV2 TWIST1 MEIS2 FOXK2 CREB3 ZBTB7A FOSL2 USF2 EN1 NFYB LBX2 HSF2 MAFK GATA1 IRF8 HESX1 NR2F6 ATF7 FOXD3 HOXB8 FOXL1 MNT GABPA RORA TP53 POU5F1B NR1D1 KLF6 HSF1 BHLHE40 FOXP2 PHOX2A RELA KLF12 SREBF1 ONECUT1 MYCN ZNF85 ARGFX FOXO4 HOXD12 ZBTB7B ZNF707 MAFF CREB1 EGR2 MAF PBX3 HOXD11 HOXB9 MEF2B KLF2 IKZF1 NR3C2 NR4A2 GCM1 HSF4 ZNF784 CTCF GATA6 PBX2 LIN54 HOXB5 PAX2 MEF2C TP73 HOXB13 GCM2 ELF3 NFKB1 GATA2 MEIS3 KLF15 NR2F1 HOXC10 TBX4 CREM NR6A1 NR4A1 XBP1 FOXF2 BACH1 HAND2 FOS MYC TEAD1 NFYC TFAP2B BACH2 NR2C2 INSM1 MEF2A MAX IRF2 SOX15 HOXD8 NR5A1 BHLHE41 IRF9 IRF7 TCFL5 ZNF143 HEY1 ATF6 TEAD3 TFEB HOXC9 GBX2 MZF1 ZNF384 IRF4 MEIS1 FOSL1 ZNF331 NR3C1 MAFA SRY ELK4 ZNF354A GFI1 REL TRPS1 PROX1 GMEB2 THRB FOXP3 TEAD2 CDX2 NRL ETV1 FOXD1 ZNF136 ELF1 ESRRA BNC2 TLX2 ATF2 TBP SP4 NHLH1 USF1 TBX1 SREBF2 HOXA1 EBF1 CREB3L1 CREB3L4 KLF5 ESR2 BATF3 MIXL1 FOXO6 ATF3 PKNOX1 GATA4 JUNB JDP2 KLF4 FOXP1 NR2F2 GATA5 DUXA MYOD1 IRF3 NFE2 NR1D2 SRF ZNF610 SATB1 ZNF416

Column: pnas.2410830121.sd10.xlsx-FIB-gene
Genes (476): FLI1 OTX2 PRDM1 FOXD1 FOXO6 POU3F3 HOXB9 KLF15 E2F8 MEF2D POU4F3 SOX2 PITX1 TCFL5 POU2F2 PHOX2B MNT EBF3 ZNF454 ZNF263 CREB3L4 GLIS3 KLF16 ZNF354A POU5F1B ZNF707 RARB TFDP1 SIX2 NKX2-8 ZNF16 HOXD3 NFYA E2F7 NR5A1 ELK3 LHX2 ZBTB14 ELK4 NKX2-4 KLF4 NFATC4 IRF2 RXRB MYF6 RFX1 NHLH2 RFX5 ZNF148 FOS GATA2 HNF4A ZNF75D NR2C2 ZNF76 PAX1 FEV KLF1 TBX4 ZNF684 POU2F3 ELF1 MYB CEBPD FOXN3 ATF4 ESRRB ETV6 ZNF331 ELF3 NRL RORC TFAP4 E2F2 NFE2 ZNF680 SP9 JUND NKX6-2 RARA FOXF2 TFAP2B THRB NR2F6 ZFP14 HEY2 BATF NFATC3 NR1I3 MEF2B EBF1 RARG CEBPA POU6F2 TFEC HOXB4 FOXO4 FOSL1 ZNF549 ZNF682 BACH2 REL ZNF652 TCF7L1 OVOL2 MYOG ZBTB7A PDX1 ZNF214 RUNX2 FOXP2 ZNF460 ZNF257 FOXH1 RFX7 SP5 DMRTC2 EHF TRPS1 CTCFL PITX3 SPIC RAX TFAP2A ATF3 MAX MYF5 FOSL2 MEIS2 NOTO GATA6 MAFA HOXB13 PBX1 KLF13 PRDM9 LMX1A NFYC TFCP2 NKX6-1 HES5 VAX1 ETV3 TGIF2LX ZNF708 EN2 SREBF1 MAF HOXB2 PHOX2A DUX4 POU1F1 ZNF341 POU4F1 MLXIPL JUN DMRTA1 ZNF85 TBP RFX2 ZKSCAN3 ZBTB6 OLIG3 FOXL1 NKX2-5 MEIS3 USF1 FOXD3 FOXE1 BSX ZNF136 ZNF140 PLAG1 SOX10 CREB3L1 MEIS1 CREM THRA ZBTB12 NR1D2 FOXK1 NR2F2 BCL6 FOXC2 HLF OLIG2 ZIC4 LMX1B MEF2A KLF7 SP3 ZNF610 NFYB SOX12 RFX4 BARX1 TEF ZNF418 ZNF320 ETV7 USF2 ZNF24 ZNF410 NR2C1 MEOX2 EGR1 ZNF667 ZNF93 HOXD12 GCM2 NR3C1 MSC NEUROG2 SOX15 TBX3 SOX8 CUX1 SP2 TBX5 NKX2-2 POU6F1 KLF10 KLF11 ELF4 KLF5 FOXB1 ZNF740 BHLHA15 ERF BHLHE41 DBP BARHL1 SATB1 ZNF343 BARX2 STAT3 PRRX1 NR6A1 FOXA3 MLX CDX2 ZNF382 TBX15 HOXB6 MYC HOXC8 SREBF2 FOXG1 ATF7 NKX6-3 FOXK2 HOXA4 KLF17 CEBPB GBX2 HINFP PROP1 ELK1 ZBED1 ETV4 ZSCAN4 IKZF1 HOXA7 TFAP2E ZKSCAN5 ZNF8 BACH1 ZNF324 FOXA1 HSF2 HOXC9 ZNF317 SP1 ZNF384 HOXD4 NR4A1 EGR3 RELB NR3C2 BHLHE22 DPRX POU3F2 SP4 HOXA6 BATF3 HOXB8 GLIS1 HNF4G FOXC1 ZNF574 POU3F4 ZNF528 HEY1 ZBTB7B SOX9 SRY NKX2-3 KLF9 KLF14 OVOL1 ZNF135 FERD3L IRF3 MTF1 CEBPG FOXP3 FIGLA PITX2 KLF2 CTCF HOXD10 TEAD2 ZBTB32 ZBED2 PAX9 ETS1 ZNF816 POU2F1 HAND2 CDX1 PAX2 ZNF282 ETS2 VEZF1 NHLH1 NFIB NFIL3 ASCL1 NR2F1 ELF2 RREB1 ZNF189 BHLHE40 HOXC10 SMAD2 NFKB2 DLX1 HOXD11 HIC2 ETV1 ARNT2 BARHL2 UNCX INSM1 GSX1 TEAD4 BCL6B NEUROG1 SPDEF GATA5 E2F6 ATF2 ZNF675 SOX21 RHOXF1 ONECUT1 NR4A2 RORA GATA4 ZFP42 EGR2 ZBTB26 CEBPE ZNF274 ETV2 POU5F1 LHX5 IRF6 GSX2 DUXA IRF7 HOXC12 ZIC5 FOXI1 HSF4 TFE3 CDX4 ZBTB18 ALX3 PATZ1 MZF1 HES2 TFAP2C VAX2 E2F4 JDP2 MSX2 ZNF281 TEAD1 BNC2 PAX3 HOXD8 LBX1 LIN54 ZIM3 E2F1 JUNB TCF7L2 ZNF354C PROX1 ZNF143 VSX2 RORB OLIG1 MAFK ZSCAN31 MYCN HOXD9 RFX3 MSX1 ETV5 MITF CREB1 MAZ HOXC13 REST GABPA IRF8 PLAGL2 GRHL1 HOXA10 MNX1 GFI1 DLX6 HSF1 TFEB MAFF DRGX FOXA2 HOXA9 RBPJ GLI3 HES7 MEF2C IRF4 IRF9 ZNF530 NR1I2 FOXP1 SOX14 ZIC1 POU3F1 HOXC11 ZNF692 PBX2 ISL2 KLF12 ZBTB7C VSX1 OSR1 HESX1 SRF SP8 ZNF582 GATA1 NEUROD1 SCRT1 EGR4 GLIS2 ZNF768 ZNF701 OSR2 RUNX3 SPIB HOXB7 NFIC ATOH7 HOXC4 STAT1 IRF5 MGA ONECUT3 TWIST1 FOXD2 MYOD1 SOX13

Column: pnas.2410830121.sd10.xlsx-Myel-gene
Genes (378): SPIB E2F2 RAX NR4A1 HES5 ZNF417 ZBTB14 HES1 ESRRB STAT1 TBX21 ZNF76 IRF3 ZNF343 NKX2-3 PDX1 HOXB4 MEOX1 SCRT2 RORB FOXL1 NKX2-5 PRDM1 SP3 RFX1 NR2F1 ZNF460 ELF3 BACH2 ZNF263 EHF TEAD4 OVOL2 MYC ASCL1 TFE3 ALX3 JDP2 EGR4 RFX2 GABPA RHOXF1 LHX9 ZNF384 SREBF2 FLI1 NEUROD1 USF1 DRGX FOXD3 JUND MSX1 ZNF768 ETS2 GSX2 NFIB ELK4 ZNF418 PAX1 THRB ZNF93 KLF1 TBR1 IRF6 PLAG1 MITF FOXP1 RBPJ MEF2A IRF5 THRA LBX2 PHOX2A ZNF281 GBX1 ZNF143 TLX2 MGA E2F4 MXI1 ELF2 LHX2 KLF14 PATZ1 FOXA3 HNF4A FOXD1 ARGFX ELK3 MYOD1 RORC TFDP1 SNAI2 SP5 HOXB13 CEBPD TBX15 ISL2 HOXD8 NR3C1 RFX3 ESRRA HES7 TEAD1 ZNF382 TBX20 KLF5 IRF8 MEIS2 CDX2 FOSL1 MEF2B TFEC HOXD10 CDX4 NR2F2 FOXO4 SP9 RARG VENTX GATA1 SOX14 ATF7 FOXI1 FOXO6 SNAI3 TP73 E2F8 HINFP TBX5 HOXB2 SP8 IKZF1 CREB3 BSX SOX18 ZNF528 MYBL2 FOXC2 KLF13 LMX1A FOXA2 TCF12 HOXB8 HOXA7 CREB3L1 PRRX1 HOXD4 ZNF354A ZIM3 EOMES JUN ZNF320 USF2 TBX4 ESR2 RORA BHLHE41 MIXL1 FOXP2 LMX1B TEF KLF12 NR1I3 PKNOX2 RUNX2 DMRTA2 POU6F1 ZNF610 NKX2-8 TCF7L1 ERF KLF6 NR1D2 NR1D1 EGR2 FOS REST NFIX KLF10 HES2 RXRB TFEB NKX2-4 TFCP2 ETV5 ZNF148 HEY2 ZBED2 HEY1 ISX HNF4G ELK1 LBX1 NFE2 E2F6 BARHL1 CEBPG NOTO MEF2C NFYA JUNB PHOX2B HESX1 EGR3 NFKB2 ATF4 SOX8 IRF7 HOXD11 ARNT2 SP1 E2F7 SPDEF NFYB FOXA1 SRY NR2C1 HOXC4 IRF9 GSX1 ZFP14 NFIA HOXB3 DMRTA1 MNT SP2 ELF1 FEV ONECUT3 KLF17 POU5F1 ZKSCAN1 CREM EBF1 ZNF574 ZEB1 NR2C2 NFIC ETV2 ZKSCAN5 KLF15 FOSL2 BHLHE40 TFAP2C MAZ ZNF701 KLF4 TFAP2A CTCF ZNF416 HSF2 ATF2 MEIS3 KLF7 HOXA10 TWIST1 EMX1 RXRG SATB1 FOXG1 ZNF211 ESR1 LHX6 GBX2 ZNF140 FOXD2 SNAI1 ZNF530 EN2 RARB VAX2 LIN54 HSF4 KLF2 RARA HSF1 ZNF317 NEUROG2 EGR1 PAX2 MAX FOXE1 TGIF2LX NR3C2 KLF16 PPARD ZSCAN31 SPIC CEBPA CREB3L4 ZNF740 HIC2 FOXK2 TCF4 TGIF1 MLXIPL ZNF189 SOHLH2 OTX1 TGIF2LY SCRT1 TP53 EBF3 NR4A2 HIF1A ETV4 ZNF282 HES6 TGIF2 BNC2 FOXN3 LHX5 NKX6-2 ZBTB18 NKX6-1 TEAD3 E2F3 OTX2 ETV6 PAX3 KLF11 TCF7 YY2 ELF4 ZNF549 TBX2 PAX9 NR5A1 MLX PROP1 SREBF1 NR1I2 FOXF2 HOXC13 CLOCK HOXA6 ETV3 POU4F3 SOX12 PRRX2 TCFL5 OVOL1 ZFP42 ETS1 MSX2 ZBTB7A OSR2 FOXP3 HAND2 ETV1 IRF2 UNCX RAX2 PRDM9 ETV7 TCF3 KLF3 DUXA NFYC MEF2D ZNF667 E2F1 IRF4 FIGLA RUNX3 DBP FOXK1 MYCN XBP1 ZNF8 SP4 ZNF214 SHOX MAFK SOX15 RFX7 NR6A1

Column: pnas.2410830121.sd10.xlsx-Bcell-gene
Genes (445): HOXA2 PROP1 ELF1 MEF2C NFYA TRPS1 ZNF211 OSR1 FEV ATF6 FOSL2 EGR3 SNAI2 PLAGL2 ZNF354C RFX2 GATA4 POU4F1 NR2C1 TFAP2B MEIS3 ONECUT3 ZNF574 CREB3L4 ZBTB7C SOX8 HOXB4 KLF10 GABPA IRF6 KLF7 SCRT2 PRRX2 FOXE1 PAX5 RORB POU3F4 ZNF24 FOXA3 BARX2 MITF VSX2 NR5A1 PBX3 TEAD4 E2F8 ZNF93 TBX1 FERD3L ZIC4 RELB ZNF816 SMAD3 JUNB MLX ZNF257 HES2 USF2 PPARD MAZ HIC2 ZNF528 MLXIPL HSF1 TCF3 ZNF530 HSF4 GRHL1 ZNF382 SOX13 FOXA2 NR6A1 HEY1 NKX2-5 FOXD3 NEUROD1 HINFP NKX6-3 HNF1A TEAD1 ELF3 TBX19 POU5F1 HIF1A THAP1 FOXB1 VSX1 IRF8 HOXA6 UNCX ZNF418 NFYB NHLH1 BHLHE22 THRA ZBTB7B ZNF274 ETV4 JUND HNF4A DBP HES1 HOXB7 SREBF2 MYC CDX1 ZBED2 SPIC CTCF POU3F2 SP3 DMRTC2 ELK4 SOX4 NKX6-1 MTF1 MYOG SPIB RFX5 PRDM1 MAF MYOD1 HOXA5 HNF1B ZFP14 RREB1 MEF2D GATA2 E2F6 IRF2 HOXA7 ELF4 FOXO6 BACH2 ETS2 BNC2 SP4 FOXK1 ZBED1 ATF4 BARX1 KLF1 TGIF1 SMAD2 SRF BSX ZBTB12 NKX6-2 JUN POU2F2 NFATC3 TBX20 GLI3 SCRT1 NFIC IRF7 SOHLH2 GRHL2 FOXO4 FOXP2 HLF SATB1 ZNF707 POU2F3 SPDEF HOXC13 TBX21 ZIC5 TFAP2C ZIC1 BATF SOX15 POU1F1 PHOX2A ZNF684 POU6F1 FOXC2 TBX5 EN2 HOXB5 MAFF GBX2 KLF9 ZNF667 KLF14 ZNF331 NEUROG2 STAT1 TFCP2 HOXA9 IKZF1 ZIM3 GATA5 NR2C2 KLF4 ETV7 POU2F1 NFE2 ZSCAN4 NKX2-3 MYF5 ZNF76 KLF3 TCF7L2 EGR2 MSX1 TFEC VAX2 ELK1 ZBTB32 ZNF416 RHOXF1 IRF9 OTX1 KLF2 E2F7 ZFP57 ZNF324 FOSL1 ZNF143 ZNF136 TGIF2LY RXRB RXRG CEBPA OTX2 CDX4 ZBTB6 DUX4 ELF2 KLF12 INSM1 PATZ1 DRGX KLF11 BARHL1 EOMES HEY2 USF1 ONECUT2 PDX1 SOX10 MGA ETV6 BACH1 ZNF75D TWIST1 LIN54 TBX2 ZNF135 BHLHE23 OVOL2 ELK3 RAX CEBPB DMRTA2 PKNOX1 PITX3 GSX2 NKX2-8 CREB1 TP73 MEIS1 GLIS1 TFEB FIGLA PAX1 HOXB13 NR3C2 HOXC4 HOXC10 HOXB6 ZNF652 ETV5 ETV3 HOXD11 GBX1 GCM2 SIX1 FOXD2 ZNF610 LHX6 BHLHE41 ZNF582 HOXB3 VEZF1 SOX18 MIXL1 HES7 HOXD8 E2F1 CEBPE CREB3 SP8 TCFL5 GATA6 CEBPD FOXP1 CTCFL E2F2 TBP MYBL2 MYF6 HMBOX1 NFYC TBX18 ZNF341 TBX4 ZNF343 MXI1 FOXH1 SMAD5 CLOCK SP2 ZNF354A VENTX E2F3 DMRT3 LMX1B PBX1 SOX9 THRB SREBF1 NRL KLF17 MAX HAND2 DMRTA1 ZBTB7A FOXP3 OLIG2 DUXA MZF1 RORA EMX2 OLIG3 MEF2A CREB3L1 HNF4G POU3F3 ISL2 ONECUT1 EGR1 TFAP2A TFE3 GCM1 ZNF16 ATF2 PAX9 NFIL3 FOXK2 HESX1 ASCL1 OLIG1 XBP1 SNAI1 IRF3 ATF3 NFIX HOXD10 NHLH2 ESR2 SRY KLF6 YY2 TBX15 POU3F1 TEF ZNF784 ZBTB26 ZNF384 NKX2-2 NFATC4 EHF ETV1 IRF5 NR4A1 PITX1 BARHL2 TLX2 TBR1 FOXI1 EBF3 PITX2 CDX2 JDP2 HOXC11 HOXB8 BATF3 SOX14 MEIS2 NEUROG1 ZNF454 ZNF263 HOXD12 ZBTB14 FOXL1 NFIA GMEB2 SOX21 HOXA1 ZNF692 LHX5 PHOX2B ZNF140 CREM MSC NR2F1 FOS EGR4 HOXD4 MYB ATF7 ZNF460 GFI1 ZNF549 RUNX2 KLF16 SNAI3 CEBPG HSF2 SP9 ZNF189 ALX3 KLF5 TCF4 ARNT2 KLF13 BHLHA15 NR1I3 DPRX PAX2 TFDP1 BHLHE40 GATA1 RFX1 PPARG HOXA10 ZKSCAN5 FOXA1 KLF15 IRF4 ZNF768 PLAG1 RFX7

Column: pnas.2410830121.sd10.xlsx-Tcell-gene
Genes (421): TCF4 REL HOXA2 CREM FOXF2 BHLHE40 NKX6-1 ZNF140 ZNF549 USF2 FOXD1 HSF1 POU2F3 ETS2 CUX2 HES5 DRGX NR1D2 FOXA2 IKZF1 E2F3 CREB3L4 SP9 MZF1 EHF PROP1 HOXA6 EVX1 PAX4 RFX1 EGR2 TFAP4 HOXB8 RHOXF1 BACH2 CEBPG E2F4 PITX3 SP5 IRF6 HOXC9 FOSL2 HOXB2 IRF3 IRF7 MYBL1 MNT TEAD3 SPIC SOX15 MAFK FOXO6 PROX1 MYOD1 ASCL1 PBX3 ZBTB6 TCF3 FOS SREBF2 RFX7 HOXD4 FOXD3 KLF2 MYBL2 ELF4 FOXC2 IRF8 MYC NKX6-3 ZFP14 ZNF189 INSM1 ETV3 NR2C1 TFEB PITX2 FOXB1 ZNF382 NFYA NR1I2 RXRB CEBPB GSX2 GCM2 GLI3 ETV6 SCRT1 ETV2 KLF15 FOXK1 GABPA PPARG ESRRB IRF9 ONECUT3 SIX2 SOX9 KLF16 BNC2 PPARD EGR4 VEZF1 HSF4 KLF6 ZNF281 HOXC12 HOXA4 IRF5 NFIX HOXB13 ERF KLF17 FEV TBX19 ZNF530 FOXP3 ZBED1 ETV4 VSX1 RUNX3 ZNF354A ZBTB7A ZBTB26 SPIB SP1 ELF1 ZBTB33 ZIM3 SCRT2 MEF2A SATB1 IRF4 POU6F1 RARG PKNOX1 TBR1 USF1 HES7 ONECUT2 HNF1B BCL6 TFAP2A ZNF667 ZNF320 PHOX2A FERD3L ZEB1 TEAD4 ETV5 ZBTB32 OTX2 ZNF75D PITX1 JUND HOXD10 RORA GATA2 HOXB3 TFCP2 KLF9 TFAP2B OSR1 FLI1 THRA POU1F1 HOXB9 SRY KLF7 MYF6 FOXA3 SP2 CEBPE DLX6 SNAI3 ESRRA ZNF449 HES6 LHX2 E2F2 NFYB DMRT3 ATF2 KLF3 NFATC4 NOTO NKX2-3 HOXD11 HAND2 POU5F1 ZFP57 CDX2 LHX6 KLF13 CDX4 HOXC8 MEF2C TBX3 E2F6 ZIC5 POU3F1 CLOCK CREB3L1 ZBED2 STAT3 ELK3 ZNF684 PRRX1 GRHL1 MEF2D HNF4G VSX2 THRB PBX2 SRF MLXIPL MAZ IRF2 NFIB MNX1 SOX8 GLIS2 HOXB5 NR2F2 ZNF143 RELA TP73 KLF12 FOXK2 MEF2B NR6A1 ZNF343 DUXA RFX3 RREB1 HOXC10 BHLHE41 NR2F6 ZKSCAN5 ETS1 NR4A1 POU2F1 TP53 YY2 BARHL1 FOXE1 TFE3 ZNF669 BATF FOSL1 POU2F2 MYB EGR1 ZSCAN29 SREBF1 EGR3 LIN54 SP3 FIGLA RUNX2 TBX18 POU4F3 BACH1 SOX14 ATF7 CREB1 RFX5 HOXD8 PAX2 EN1 FOXN3 TCF7 ZNF93 SOX12 GFI1 FOXD2 VAX1 NR2C2 RARA BARX2 BCL6B GATA4 MITF ZBTB14 HOXA9 JUN TCF7L1 TCFL5 NR1D1 ZIC1 E2F8 ZFP42 SPDEF KLF10 FOXC1 HEY1 CTCFL KLF4 EMX1 ZSCAN31 GATA5 HSF2 HOXB4 MYCN MSC KLF14 CTCF ZIC4 PAX9 SMAD3 TRPS1 HNF1A HOXC13 FOXA1 ZNF740 ZNF574 TEAD2 TWIST1 HMBOX1 HOXD12 FOXI1 TCF21 SP4 PRDM9 RELB GATA6 ESR2 NR4A2 HESX1 FOXL1 TEAD1 GLIS3 SIX1 JDP2 KLF11 NR3C2 ZSCAN4 POU4F1 SP8 ZNF384 TFAP2C TCF7L2 NFYC MEIS1 E2F1 E2F7 MAX ELK4 PAX6 NR2F1 NR3C1 PATZ1 ZNF76 ZNF211 RFX2 FOXP1 HIC2 TCF12 BATF3 GCM1 OVOL2 HNF4A SNAI1 TGIF2LX PAX1 GATA1 ONECUT1 HOXB6 NR5A1 EBF3 NFE2 BARHL2 ZNF148 KLF1 PHOX2B GRHL2 HOXC4 NKX2-5 EVX2 ETV1 SNAI2 HOXC11 VAX2 CUX1 ELK1 THAP1 SOX18 GMEB2 NEUROD1 HINFP HOXB7 RORB RFX4 ZNF708 BHLHE23 SOX21 FOXO4 ZNF610 RXRG FOXP2 ZNF8 ZNF417 ELF2 NFIC NEUROG2 NFATC3 TFDP1 KLF5 MLX ELF3 TFEC SMAD5 ZNF416 DMRTA1 ZNF460 TBX21 OVOL1 TFAP2E ETV7 ARNT2 PDX1

Column: pnas.2410830121.sd10.xlsx-FAT-gene
Genes (387): NKX6-3 ZBTB18 EN2 RXRG E2F4 PBX1 TBX3 POU6F2 TFEC ZFP42 ZNF680 ETV7 OLIG2 MSX2 PLAGL2 FOXF2 ZNF684 ELF4 SATB1 PITX3 LMX1B ELF1 INSM1 JDP2 SRY TBX21 SCRT2 NKX2-4 HOXA6 SMAD5 TCF12 ZNF768 BHLHE40 FOXA1 HEY2 TFCP2 NFIX ESR2 ASCL1 ZFP14 ZNF189 KLF15 PBX2 TP63 ATOH7 TCF4 RFX2 BARHL2 HOXA9 DPRX PRRX1 ELF2 MEIS2 TEAD1 ZIC5 MAZ PAX4 SCRT1 NKX2-2 ZBTB32 CEBPB TCF3 VSX2 NR4A2 MLX SOX12 ZNF354A HNF1B E2F7 SP8 PITX2 BCL6 THRB NR2F1 SP3 GRHL2 ZNF341 ZEB1 ESRRA ZSCAN4 MEIS1 PLAG1 SPIB IRF8 BACH1 ZNF669 OTX1 NEUROG2 POU5F1 BACH2 HOXB3 KLF4 SREBF1 ESX1 NFKB1 KLF17 HOXB4 IRF3 ZSCAN31 MITF HOXA10 CTCF NKX2-8 RUNX2 ZKSCAN5 LHX5 ZNF135 FOXC1 FOSL1 SOX14 MYB ZNF75D NFYC ZNF93 SOHLH2 EGR3 HEY1 DBP EN1 PKNOX2 ZNF214 ARNT2 OVOL1 GMEB2 CREB1 TBX19 ZNF324 ATF3 FOXC2 RORC HES2 JUN SMAD2 PROX1 ZBED1 SOX9 HSF2 ZNF682 FOXG1 RBPJ ZNF528 FOXE1 CUX2 TFAP2C MZF1 IRF4 HOXB9 HOXD10 BHLHA15 PAX6 ZNF410 ZNF816 POU4F1 MYF5 RARG DMRTA2 NR5A1 ETS1 UNCX NFIA VAX1 ZNF8 TP73 HOXB13 BSX SIX1 IKZF1 TFEB RARA BNC2 KLF1 ETV1 CLOCK GLIS2 PAX9 HINFP SOX21 HOXC10 ZBTB7B TCF7L2 PHOX2A NEUROD1 FOXK1 NHLH1 TBX20 YY2 HOXC4 ERF ESR1 MIXL1 RELA ZNF281 DMRTA1 NFATC4 ZNF140 ZNF582 NFKB2 ZNF530 BARX2 BATF3 MYBL2 POU2F1 GABPA ZBTB26 ZBTB7C SOX10 E2F3 CREB3L4 CDX4 OLIG1 RUNX3 CEBPD HOXD3 TGIF2 BCL6B GATA2 OLIG3 TGIF2LY MAFF KLF5 IRF7 RARB FLI1 HOXB6 ZNF274 ATF7 FOS DMRT3 TFDP1 SPDEF OSR1 FOXD2 HLF SOX18 NR2F2 HNF4A ZNF382 MNT OSR2 ZNF784 HESX1 HOXA1 PROP1 JUND ZNF675 HOXB7 FOXD1 GLIS1 VENTX ZNF76 DLX6 LIN54 POU4F3 NFATC3 NFIC CREB3L1 USF2 HOXA7 EOMES HOXB2 PAX3 HOXC13 PBX3 PITX1 MYCN TFAP2A POU6F1 MYBL1 POU5F1B HOXD4 HOXC11 MAFK CEBPG NR2C2 NFIB TBX2 TBR1 ZNF454 GLIS3 HIC2 TBX18 CEBPE BHLHE41 MSC BATF HNF1A NFYA TLX2 VEZF1 NFYB TWIST1 KLF16 STAT1 ZNF610 ZNF331 HOXD11 VSX1 POU1F1 NR2F6 MYF6 SNAI1 HOXD9 ZNF143 IRF9 HAND2 ONECUT2 FOSL2 NFE2 MEF2A DUXA GSC ZKSCAN3 SPIC RFX4 LBX1 NR1D1 ZNF667 TP53 RXRB ZNF460 OVOL2 TFE3 HSF1 CUX1 HES7 JUNB E2F1 ELK1 PPARG SP9 ZIC4 ETV3 NKX2-3 RREB1 MGA SP1 TBX15 ALX3 PPARD CREM CEBPA NR1I3 PAX5 MTF1 SP2 USF1 ETV2 HES5 CDX1 CDX2 PATZ1 HES6 ELK4 EHF ZNF549 MYC REL TCF7 MLXIPL PKNOX1 GFI1 PRRX2 RHOXF1 TBP NR3C1 TFAP2B TCF21 OTX2 ATF2 BARHL1 BARX1 ELF3 ZNF574 RORA RORB GATA1 MNX1 ZNF652 TBXT TFAP4 MEF2C HES1 GRHL1 HOXD12 MEF2D ZNF418 SREBF2

Column: pnas.2410830121.sd14.csv--gene2
Genes (587): BNC2 ETV7 MYOD1 ZNF682 ETS2 RXRG FOXO6 TCFL5 MLX KLF9 HIC2 NHLH1 SRF MYC RELA MLXIPL RFX3 HES6 ZNF418 MYF5 POU2F3 SREBF1 HMBOX1 TFDP1 NKX2-8 ZNF354A KLF13 SOX15 LMX1A HLF RREB1 SOX21 TCF3 EVX1 ZNF449 BATF3 NR4A2 NR1I3 MSANTD3 MYB ISL2 GATA5 ZNF784 GSC KLF7 TCF7 PBX1 NR1D2 GATA2 ELF1 ETV4 CEBPD CEBPE FOXD3 ZNF528 BARX1 MEIS2 ETV6 PRDM9 IRF9 ESR2 FOXD1 NFYC E2F4 HAND2 FOXH1 FOXC2 ZFP42 GBX2 NR4A1 ZNF320 MAFA PROP1 TP53 E2F2 LHX2 GRHL1 ELF3 HOXB5 ZNF281 TFAP4 SNAI2 ZNF667 PBX3 MEOX2 ZNF189 XBP1 POU3F2 LHX5 ZNF417 HOXD8 SCRT2 HES1 GATA1 ZNF324 FOSL1 SOHLH2 ZIC4 SATB1 DPRX CREB3L4 FOS FOXG1 NKX2-4 TCF12 OLIG3 KLF2 KLF5 JUND SOX10 DMRTA1 ATF2 MAF THRB TFCP2 POU4F2 E2F7 MEF2D CLOCK NFIX IRF4 TBX3 HOXA2 HOXA4 ZNF136 NFKB2 TEAD3 FOXP1 ZNF257 ZNF574 TCF4 ZNF16 HEY2 SOX9 EN1 NFKB1 BHLHE40 NHLH2 FEV SP1 TGIF2 NR1D1 SMAD5 EN2 FOXP2 LHX6 HOXC12 POU2F1 ZNF652 MEF2C ZBTB7B HOXC8 ZNF24 NFIB MXI1 ZBTB7C ZNF93 NFE2 EGR3 FOXO4 HNF4A RFX2 KLF4 ONECUT3 TFEC NR2F2 IRF8 CEBPA CREB3L1 CEBPG ZSCAN4 SPDEF IRF5 BHLHA15 GCM2 BCL6B RUNX2 LMX1B TBX1 NRL HIF1A ZNF384 POU5F1B FLI1 ZKSCAN1 ARNT2 RORA DBP ZNF135 POU4F1 RBPJ POU3F1 ATOH7 OTX2 NKX6-3 FOXP3 TBR1 ETV1 BHLHE22 POU3F4 PROX1 ZBTB14 POU2F2 ZNF354C KLF17 TFAP2E MEF2B HOXA7 GATA4 PAX3 E2F1 TCF7L2 CREB1 DLX6 NR6A1 PAX1 TEAD2 ZNF708 GATA6 HEY1 ZNF382 HINFP ZNF707 ZNF610 SREBF2 ZNF85 PBX2 GFI1 PRRX1 TWIST1 SRY HOXC4 BACH2 SCRT1 TBX15 MAX ZIC5 PAX2 CTCFL MZF1 RORC DLX1 POU5F1 SMAD2 HOXC10 PAX9 NKX6-2 SIX1 SOX8 SOX14 ZNF692 EMX2 FOXK2 RARG MAZ BACH1 KLF6 DMRTA2 GLIS2 ZEB1 RUNX3 ZBED1 FOXA1 ONECUT1 RORB SPIB SMAD3 MSC ZNF341 MYF6 NFATC4 PLAG1 NFIL3 MTF1 ETV2 HOXD4 ZNF416 EBF3 PRRX2 THRA TGIF2LY FOXE1 NR3C2 PITX3 POU1F1 ZNF148 GRHL2 YY2 IRF6 FOXA3 SP8 NEUROG2 PAX4 STAT3 KLF1 ZBTB6 GMEB2 MEF2A TCF7L1 ELK4 KLF14 EHF TFAP2B TBX20 ZNF76 EGR4 HES5 KLF11 PHOX2B BATF ELK1 HOXA1 HOXB2 HOXD3 NOTO ZNF143 REST SOX18 CEBPB NR3C1 EGR1 ZBTB26 ZNF211 EGR2 TBX18 NR2F6 HES2 ESRRA POU6F2 NFIC ETV5 DUX4 RFX7 BHLHE23 ZBTB33 REL BHLHE41 UNCX NR1I2 NFYB PATZ1 TBP HOXB3 RHOXF1 GSX2 CDX1 ELF2 ZFP14 BARHL1 DMRT3 PAX6 IRF7 ZNF549 RAX2 ELF4 HSF2 NR2F1 TFAP2C ZSCAN31 HOXB9 LBX1 RXRB EBF1 PRDM1 CDX2 HES7 HOXD12 BSX SP2 FOXL1 ZIM3 SOX2 TP73 TBX2 ETV3 KLF3 RARA PAX5 RFX1 PLAGL2 HSF4 HOXC13 POU3F3 IRF2 PITX1 VAX1 RARB ZNF454 ZNF768 ZNF140 TLX2 ZNF317 NFYA HOXA6 HOXB13 MGA HOXA10 GABPA EVX2 SOX4 PPARG ESRRB HOXB4 FOXC1 ATF7 ZNF263 ZNF331 PITX2 MYOG MAFF ZNF343 MNT GSC2 ZNF214 FOXK1 NEUROG1 ZNF530 LHX9 VSX2 NKX2-5 NFATC3 ZNF669 EMX1 ZNF282 LBX2 ZNF680 KLF12 ZNF274 THAP1 SOX13 SNAI3 TP63 FERD3L TBX4 ZFP57 PKNOX1 ZSCAN29 SP3 EOMES TRPS1 POU4F3 ISX JUN GLIS1 GLI3 TFAP2A HOXA9 ZNF816 ETS1 NKX6-1 DMRTC2 HNF1B CREM TEF USF2 TBX19 ALX3 NR5A1 SIX2 MYBL2 GSX1 HOXD10 CUX2 FOXD2 TBXT GCM1 PKNOX2 TBX5 TGIF2LX SP4 CUX1 NKX2-3 OSR1 DUXA FOXA2 RFX4 ZNF460 STAT1 ATF6 ONECUT2 ATF4 BCL6 ZNF684 MIXL1 OLIG2 HOXA5 HOXD11 KLF16 MEIS1 SPIC NR2C2 RFX5 MITF MSX1 ELK3 SP5 ZNF582 OSR2 ZNF740 OVOL2 HESX1 INSM1 HOXC11 ZKSCAN5 HOXD9 ZIC1 IRF3 GBX1 VSX1 ESX1 HOXB7 FOXI1 TCF21 CDX4 MSX2 KLF15 OLIG1 TEAD1 TFEB SOX12 MEIS3 GLIS3 RELB SP9 ZNF675 BARX2 HNF4G PPARD FIGLA ZNF410 FOXN3 BARHL2 FOXF2 VAX2 FOXB1 MAFK OVOL1 ZBTB12 POU6F1 MEOX1 E2F8 E2F6 MNX1 IKZF1 VEZF1 NKX2-2 ZBED2 CTCF VENTX ZNF75D ZBTB7A TEAD4 JUNB ASCL1 FOSL2 HOXB6 ZNF8 USF1 E2F3 ZNF701 ZKSCAN3 JDP2 ZBTB32 HSF1 TGIF1 ESR1 CREB3 ARGFX HNF1A NFIA NR2C1 SHOX RAX PDX1 NEUROD1 LIN54 MYCN ERF SNAI1 ATF3 KLF10 DRGX PHOX2A HOXB8 TBX21 HOXC9 ZBTB18
